Paper: PMC5920730
Gene lists read by software from the paper's tables and supplementary files (Rummagene). Names were converted to human gene symbols, whatever the organism studied; row order is not kept.

Column: nihms923163.nxml--Symbol
Caption: up- and down- regulated, respectively. The top up- and down-regulated genes are shown in **Table 1**  Top ten up- and down- regulated genes in ovarian cancer cells co-cultured with adipocytesIL8IFITM1ISG15IFI27MX1IFI6OAS3IFIT1SOD2IRF9GPR56ALDH3A1EGR1TM7SF2MMP7ACSS2CLIC3HES2UCP2CGNL1
Genes (20): ADGRG1, IFI27, UCP2, HES2, CLIC3, OAS3, IFITM1, SOD2, CGNL1, MMP7, TM7SF2, IFI6, CXCL8, MX1, EGR1, IRF9, IFIT1, ALDH3A1, ISG15, ACSS2
